Paper: PMC3018170
Source: Rummagene, which extracts columns of genes from supplementary tables. Genes are given as human symbols even where the study used another organism, and not in the table's order.

Column: msb201093-s1.doc-1-Gene
Caption: Supplementary MaterialSupplementary tables S1–3, Supplementary figures S1–18
Genes (9): GATA2, MS4A2, SLC45A3, ENPP3, HDC, CACNG6, TRIM51, FCER1A, CPA3
